Source: Rummagene, which extracts columns of genes from supplementary tables. Genes are given as human symbols even where the study used another organism, and not in the table's order.

Genes (907): IFT122, IL27RA, PHF12, DNER, INSC, TMC7, SLC30A6, SUFU, MINAR2, TMEM98, XKR8, SPDYC, CDH16, HSPA14, ZNF567, SSH2, SEMA3A, STING1, MEGF10, AGMO, RNF144B, YBX2, ERI3, SLC45A1, ANP32E, MTF1, COBL, ATRN, CREBRF, CDC50B, GAS2, STXBP5L, NUP93, TTLL11, PHYHIP, ZBTB7C, CXCL10, NRXN1, ADAMTS12, FHIP1A, PIWIL4, RALGAPA2, PREX2, ASPH, TMEM132D, DUSP5, TMEM260, TMEM185B, YIPF4, KSR2, WWOX, LRP4, CA3, ZFYVE1, HIPK3, BCAR3, CCDC93, GNB4, UNC13C, BRWD1, CNTN4, TNRC6A, PTPRR, IDNK, MPPED2, RIPK1, RGMB, CPLX4, NME9, GSDME, XAB2, PHACTR2, MTMR12, NCAM2, ARHGEF28, KDM6A, SYDE1, HARBI1, NFATC2IP, TMEM184C, NCAPG, OSR1, RASGEF1B, THBS3, DPP10, CHRNB2, RHO, KRT8, KRAS, NBEA, PIGF, FBXO25, ENTHD1, CHRDL2, FBH1, RSU1, ATP10B, BMP7, CDON, CPT2, ARHGAP22, RAPGEF2, LRRN3, DRGX, IQCH, RASA2, SLC16A4, ADCY8, FRMD7, TGFBI, HECW1, KLHL3, FGF2, PSTPIP2, TNN, VSNL1, GRIA4, NPR3, TMEM26, INHBA, ADAM19, ADAMTS20, NRIP1, DOCK7, MTRR, SMAD1, PADI2, KBTBD2, GABBR2, CADPS2, SPTY2D1, DHX40, TRMT9B, USHBP1, FTO, SUPT7L, ADAM28, ESCO1, EFCAB11, RCBTB2, PREP, UBE3D, CPA5, OR8B4, ITPR1, RIBC1, PHTF1, UBE2Q1, JUP, FOXE1, SIK2, MTCL1, HS3ST5, NEFH, ZDHHC16, NAALADL2, AKAP6, PPP3CA, CDCP1, GRHPR, NRXN3, NUP88, TTC23L, AGBL1, NET1, AKIP1, EPHB1, PPP2R1B, DOCK4, HACL2, PEX11B, OCA2, PTH, GADD45GIP1, DNAAF11, GLT8D2, RDX, WNK1, ZUP1, ELMO1, C11orf65, EHBP1, TRAPPC5, ERC2, ZW10, YRDC, SYT13, SPEF2, STXBP6, FYRD1, MAP2, MYPN, LCORL, KPNA5, CPAMD8, GRK4, OTUD6B, CACNG2, SDCCAG8, TMCO4, ADARB1, PLEKHG1, SNAPC5, SLC51A, PID1, DTNA, NSFL1C, CFAP46, GRIK4, UFL1, HSD17B10, RAD23A, SLC45A2, SLC49A4, SUCO, COLEC12, CTIF, ARHGEF37, ZDHHC17, ART3, IPO4, ARL6IP6, CALN1, REC8, TRPC4AP, PTPRD, CHP1, TEX9, SIAH3, STAT5A, UAP1, MMP24, GNRH1, STK24, MARS2, DRAXIN, SRGAP1, ATP6V0E1, IRF9, LIX1, FAF1, RIMKLA, HGH1, KLHL21, H2BC26, DHRS12, ARHGAP29, TIMP1, PDCD1, IMPA2, TRIM46, RBBP8NL, LRP10, PDPR, AKR1A1, SEC23B, NUDT16, ADAMTS17, STXBP4, NBN, MYOF, NLK, ZNF397, EPS15L1, ASCC3, UBQLN1, MVB12A, HAPLN3, FUCA2, POLQ, SLC25A38, ATOH8, LGALS3BP, WDFY2, PEX3, SORBS3, C1orf54, RAP1GDS1, NPY, DHRS13, LRRC7, STMN3, NTN4, SCLY, KCNK10, MAP2K5, TNS3, SBF2, KLHL14, FYN, SPNS1, MALT1, PGLYRP4, C13orf42, KLHL1, HSPA4L, MAGI3, PRMT9, MYO6, RMDN1, FKTN, TGM7, NR5A2, NOP14, ATP2B3, SNX24, SCARB1, ST8SIA1, RFX6, RTN3, ADAMTS16, PIGN, PIGS, PDZD8, ULK1, IRX6, AMACR, FANK1, BPIFB2, WNT3A, FRYL, ELK3, PCDH15, ARK2N, LMBRD1, DPF2, FAM124A, GRM3, GTF2H1, CD2BP2, CLIC5, CRB2, FNDC8, DENND11, COL27A1, HOMER1, TTBK2, SLC6A2, NFKB1, NUP210L, LIAS, PAIP2, MAP2K1, ADAMTS5, OR2I1, C11orf87, FBXO34, HHLA1, SPG21, SLX9, ZFTA, TEAD4, IL23R, ZFYVE27, TBC1D7, PARG, BRF1, NLRC4, NKX2-5, TRIM69, ALPK1, CDKAL1, ANGPT2, RNF169, SACK1C, LARS2, MED12L, YTHDF1, NIM1K, MAPKBP1, BIRC7, NEK6, EXOSC1, SPOCK1, SPON1, CCR9, NRG1, SLC23A1, DNAH11, TMC2, WDFY4, MMS19, PDE3B, SLC12A2, ACTRT2, MND1, CPQ, SAMD12, OSTF1, PHAX, MTFMT, ZC3H12C, CCDC191, KIF6, CAMK1D, FSTL1, ATG13, PDE7A, PLEKHA7, ASXL3, GRID1, SYT1, H2AC25, ANXA11, COMMD6, MKKS, GLIPR1L2, CD5, TMEM61, PATJ, NOTCH2, CALCRL, MAPKAP1, ADGRL3, TLE3, RDH8, MRPS6, MMP16, PLPP4, ACBD3, CCND3, ST3GAL1, CPED1, DTWD2, EIF6, NUF2, DAAM1, PIWIL2, ADGRD1, GLCE, DGKB, NCEH1, MED20, CMPK1, ADCY2, GOLPH3, ABLIM1, UACA, NECTIN1, PODNL1, TOP2B, RAD51D, SERPINF1, RIMS2, ITFG2, ORC1, DIAPH2, SACK1B, LPIN2, DCHS1, PALM3, EDEM3, ARHGAP20, PLEKHS1, AGAP3, TRDMT1, SLC2A13, SRFBP1, SULF2, PDS5A, CCDC80, LAT, OSBPL3, IRS4, CHRNB3, ASAP1, DNAI7, KLHL5, HMCN1, YPEL2, GALNT13, MOB3B, TEAD1, BACH2, UBR5, PCSK5, VAV3, GPR85, SLC9A9, POU2F3, H1-8, PENK, PCGF2, SHPRH, ASB2, CGNL1, IL12B, HDAC9, SLC18A2, FAXC, PAK5, SGK3, PCSK2, PIP5K1C, ITGA8, SUGCT, TMTC2, KLF12, ROCK1, CABLES2, KCNMA1, RARRES1, RNF2, FANCM, EFCAB5, ANKRD6, PHF13, DNAJC6, LRRTM3, DOCK5, PSD3, ARRB1, ARL8B, RPTOR, ERICH3, DPYS, CIART, SYTL5, PLXND1, KLHL32, KCTD1, BRI3BP, OCEL1, PSMB3, PRRC1, ARHGEF6, BSND, SLC5A9, PLAC9, CFAP95, CNTN5, PDP2, RLN3, RASGRP1, CCDC192, ADAM12, ARHGAP32, CA8, EYA3, DCAF16, NUP42, ANKEF1, AGK, PRIMPOL, GTF2E1, ALDH7A1, HTR4, SPATA16, CREB3L1, SORCS1, ACOT7, SYNPO, CSMD2, CACNA1C, SUGT1, SEMA5B, MTMR2, GAS7, RNF13, TSPAN8, CLDN25, MTUS2, GKAP1, NIPAL4, SYNE2, CLGN, RNF144A, KRTCAP2, CWC27, ABCC8, ROR1, DNASE1, CNNM2, BICD1, DISP3, RUNX1T1, SBNO1, MMP14, AFAP1L1, HPS5, DBX1, SMIM33, ITGA10, SETD7, CACNA1I, OTUD7B, GDA, SORCS3, NOAZFP, CXCL12, TRPV5, ANO2, ADD2, ZBBX, STIL, TBL1XR1, STMN2, RELCH, MSH4, CACUL1, TAF13, ASCL3, FAT3, CRACDL, NEURL1, SLC50A1, CISD3, PTPRM, UNC13A, SEPTIN6, ZNF608, WDR13, AGFG1, CINP, CDK6, TRIM42, CPLANE1, PRR16, ALDOC, H3-4, EMILIN2, CSRP2, SOX6, TLE4, NOS1, TEX11, DIP2C, COL24A1, FUBP1, AGXT, STAM, RPAP2, DSG1, SLC22A23, BMP1, KIF27, GLIS3, PCP2, EPB41L3, ABTB2, LRRC49, ING5, SNX13, GLIS1, RPS21, ANKMY2, NEK11, C1QB, CNMD, ARHGAP12, NTRK2, KLHL29, KIF14, MBOAT1, CDH4, TMEM132C, PNPLA6, TBX15, TDG, CPA1, PSMD6, ITGBL1, SMAD5, CNBD1, TRIB2, POLA1, CAMSAP3, DOK4, MLKL, TRIM9, SPP1, COG5, ERBIN, ANXA6, MZB1, ADCY1, COL15A1, GSAP, BPIFB6, DNAH6, GRM1, ZBTB35, UQCC1, MANBA, FCER2, TRAF3IP2, TBC1D10B, MRPS21, C11orf16, ADGB, CAST, PSMB7, TRMT11, C1orf122, NFIA, ADAMTS19, ATP2B1, MLLT6, ZNF438, ZBTB7A, ALPK2, SLC26A8, UEVLD, RNF141, LPP, DSCAM, SMYD4, PDE4D, SKAP2, STXBP2, VPS16, SLC16A2, SCFD2, NAV3, GFPT2, MAP3K5, AJAP1, CSTPP1, ZBTB48, SYN1, SNX31, FNIP1, PRDM11, DOK6, KHDRBS2, ZFAND4, SLC4A1AP, DAB1, H6PD, PHF5A, KATNIP, LOXL4, SHISAL1, MEIS2, UGDH, DLGAP1, RNF130, ZNF827, OR13A1, HDAC2, NSRP1, MANEA, CACNA2D1, R3HDM1, SMIM26, R3HCC1L, ODF2L, TAF4, ALOX5, SLC27A6, CTNNA3, UNC79, CDNF, RERG, BYSL, AAK1, RGN, LYZL4, C1QTNF6, SOX5, CEP290, RALB, CD47, SLC2A4, BCKDHB, ENOX1, PRKG1, CLRN1, KCNH5, SVIL, CDK5RAP2, PET100, TMEM117, DOCK10, AP1S3, FLOT2, GATAD2A, STAT3, DISC1, DLG2, GLO1, TMEM167B, TPH2, MYOC, GABRG2, RBM19, KLHL15, PRDM13, TRIM27, SH3KBP1, TYRO3, SPATA7, FDX1, INPP5F, SHTN1, POLR2C, PIAS4, FRY, TRAP1, THOC5, FAM184B, CFAP276, CAMSAP2, CCL11, DCPS, OFD1, CALR, USE1, PGLYRP3, DDX10, SLX4IP, KCTD9, RETN, MAGI2, EPCAM, FARP1, BTBD6, RPAP1, MEGF11, GKN1, GPN1, TMPRSS12, NDUFB4, PCYT1A, TPK1, EIF4EBP2, UTRN, SLC24A4, INSRR, RTF1, LARGE1, ZWILCH, ARHGEF10, GPAM, TNPO1, CNTN6, DCAF15, UBAC2, DDAH1, GRIK2, COQ10B, NODAL, LRRC72, PLCG2, DIAPH3, NTRK1, NR2F6, CMYA5, KCNQ3, MNAT1, FOLH1, SP1, VEZT, EXD1, NCOA7, RNF217, SPARC, SPTBN2, PITPNB, WDR70, POC5, HEATR1, TUT4, PAH, TOB2, CC2D1A, ATP2C1, AASS, HSPD1, PRPF38A, CLCN5, RBM3, CABLES1, MNS1, TGM5, SMC1A, VAT1L, FBN2, AMHR2, NRIP2, TDRP, UST, PAPPA2, RPS6KA5, BNIP1, RNASEH2B, NUCB2, MYH7B, RABEP1, THY1, LPAR3, AK5, NFIB, ACTR3, EDDM13, POU6F2, CCDC18, VPS37C, FCHO2, SLC24A3, RRM2B, SPAG5, UPF1, MFGE8, PEBP4, SORCS2, RHOJ
Column: Data_Sheet_1.xlsx-Table_S8-Unnamed_1
Caption: but otherwise are suggestive SNPs. The regression coefficient of each SNP is provided in **Supplementary Table 15**  The regression coefficient (SNP effects) of reported SNPs for composite traits at weaning  Click here for additional data file

Genes (911): CCND3, FBN2, SETD7, PIK3C2G, NEURL1, RGR, NIPAL4, MAP3K20, SLC30A6, UBE2Q1, GRHPR, CWC27, TMC2, UAP1, BPIFB6, HSD17B10, CSTPP1, TPBG, LSAMP, PDZD8, ADAMTS5, ERI3, PODNL1, ABCC8, DOK4, ADAMTS12, CREB3L1, MAGI2, MCC, RNF144B, LRRC43, RHOH, IQCH, SLC22A23, ADAMTS19, BUD23, RASSF3, GRIA4, SDCCAG8, DUSP5, PLPP4, PCYT1A, RALB, ARHGAP22, FYN, NIM1K, GDA, ITGBL1, ATP6V0E1, AFG1L, INSC, SMIM19, RAD51D, PAH, AGXT, PLPP5, KCTD1, FAT3, UBR5, CLINT1, DLK2, FYB2, ARL6IP6, SH3GL2, HDAC9, MAN1A1, GADD45GIP1, USHBP1, CCDC180, SND1, DISP3, RSU1, SACK1C, LCORL, TRIM9, RNF144A, SORCS1, NBEA, CNBD1, IL23R, GRM1, UNC13A, SPP1, FAXC, SMAD5, INSRR, ANKRD6, DPP8, CTNNA3, GABRG2, MEOX1, METTL24, KLF17, PDP2, ING5, STXBP6, TARS3, ARK2N, ATG13, KHDRBS2, PDS5A, PLCG2, HOMER1, CYP19A1, C10orf90, MED10, ZMAT4, PDPR, MKKS, DGKI, KIF27, MTUS2, FAF1, ZNF567, RRAD, MMP24, AIP, FTH1, RGMB, PLCB1, OR10AD1, HABP4, PITPNB, DIAPH3, EIF4B, CCDC192, CLGN, STMN2, PARD6B, TMEM61, CHRNB3, AJAP1, ABL2, TCF20, FNDC8, OR13A1, EHBP1, PLA2G4A, CDKL1, SHPRH, LRIT1, CPLX3, MAPKAP1, CALML4, TBC1D10B, SUGT1, MFGE8, CAMK1D, MORC1, SEMA5B, TMEM134, HECW1, NTRK1, SHISAL1, NODAL, RIMS2, CGNL1, MEGF11, COLEC12, UEVLD, EPHB1, PSTPIP2, NRXN3, GTF2F2, CPAMD8, RABEP1, ITPR1, WNT3A, ADARB1, CELA1, MYRIP, PSMD6, NDUFB4, MTMR12, LYZL4, RFLNB, CDH12, FADS3, TRIB2, SPTY2D1, DPYD, LRP4, IAPP, AGMO, PSMB3, SHOC2, TMEM98, TMEM220, ADAM19, SOX6, GATAD2A, NSFL1C, DTNA, HMCN1, GABRB2, ANO5, OTUD6B, MCUB, CLCN5, SSH2, RAD23A, OSBPL3, PRRG4, MYOF, NEFH, DOCK5, FABP1, TRIM3, SRFBP1, PPP3CA, SEPTIN6, DDHD2, SLC16A2, SLC50A1, MYOC, CMYA5, KRT8, MPDZ, CCDC184, GABBR2, RNF130, STAT5A, RERG, FLRT1, STN1, NEK6, HSD17B11, ZNF318, CSMD2, SACK1B, AMN1, NCAPG, MAST4, MOB3B, SORCS2, AMHR2, SNED1, CORO2B, ROCK1, PCNX3, IMPA2, PTPRC, RASGEF1B, CPLX4, SYDE1, NAV3, KLHL1, PCCA, PTPRD, DOCK4, TMEM167B, FBXO34, RLN3, TRIM46, ANKMY2, TEX11, CPED1, ALDOC, SPON1, SPATA7, PTPRM, CACNA1C, PDCD4, TNS3, TAF13, NFIB, DCC, DNAH6, ATP2C1, TEX9, SNX24, ALDH7A1, FRY, MXI1, ZBTB35, SLC25A38, KCNK10, NSRP1, ORC3, SLC43A3, TMEM132D, KLHDC1, ORC1, NRG1, PSIP1, SIPA1, EFNB2, FNIP1, DMAC2L, C11orf65, GNRH1, TRAPPC5, SYNPO, LRIG1, MVB12A, DSG1, DLG2, MMP16, UBAC2, FAM184B, ARHGAP29, OLFM1, AASS, KRAS, ZNF385D, KLHDC10, DDX10, CFAP95, DGKB, GLIS1, CPA1, LIX1, SLC25A26, IL12B, RRM2B, RNF41, SPAG5, RUNX1T1, LEMD3, DENND11, VSIG2, ADCY8, TLE3, MIB1, ABHD3, LPIN2, ZNF282, EIF6, ASXL3, KLHL32, TNRC6A, RAB37, TNS2, ZBTB7C, UACA, CADPS2, GPN1, MLKL, LGALS3BP, ARID4A, TOP2B, NLK, KDM8, BMP7, ROR1, BCKDHB, ATP6AP2, TNPO1, SYN1, PIP5K1C, DAAM1, GPR85, ZNF608, ART3, COL4A6, SLC27A6, EXD1, ZNF398, OR4D6, LMNTD1, NAV2, EMILIN2, DIO2, AGK, KLHL29, REPS2, ERAL1, STK24, C1QTNF6, UBE3D, NOTCH2, FRMD7, CSK, SH3PXD2B, NAALADL2, HIVEP1, DDAH1, MAP1S, C11orf16, FHIP1A, AKIP1, RASGRF1, CACNA1I, ERBIN, GSDME, RNF217, CLIC5, POLE2, AHCYL2, SORBS3, H2AC25, STX8, PIWIL4, PRDM11, CCDC191, EFCAB11, STXBP4, CLUL1, RTN3, CDKAL1, MDFIC, DHRS13, DNER, SLC38A6, KCNH5, NCEH1, STAM, EXT1, DOCK7, SLC5A9, CALCRL, TUT4, TRPV5, CALN1, ASCC3, EDDM13, BICD1, NUP205, OR2I1, LPAR3, SPDYC, EIF4EBP2, ASAP1, RIMKLA, MRPS21, H6PD, RAP1GDS1, PSMB7, CENPF, RNASEH2B, DCHS1, BMP1, LRP10, CDC50B, PITPNM1, SLX4IP, ERN1, BOLL, NFIA, OCA2, OSTF1, CALR, NTN4, SLC51A, GTF2H1, ADAMTS9, GRPR, PNPLA6, TPP2, SGK3, WDR70, ZBTB48, AK5, DHRS12, TDRP, TGFBI, PAK5, ENTHD1, OTUD7B, PREP, PPP2R2B, SBNO1, DPYS, RPL26L1, KRTCAP2, C1orf54, ABCC10, ERICH3, NUP210L, NMI, WDFY2, CDK14, B3GNT5, KCTD14, CLN6, HSPA4L, CDK6, IPO5, CD5, PCGF2, POU6F2, INPP5F, UPF1, AFAP1, SORCS3, POLQ, OCEL1, CDON, KANK1, ZC3H12C, JUP, FRMD4A, ARHGEF28, TRDMT1, TRPC7, LIPC, RDX, PIWIL2, SPATA16, PHACTR2, RELA, VSNL1, BSN, DPP10, FOLH1, TRMT11, AP1S3, COL27A1, BYSL, USE1, EPB41L3, SYT1, UQCC1, CIART, NR5A2, MAP2K5, ZUP1, WWOX, FAM133B, CFAP52, ZNF438, SLC20A2, RMND5A, TRMT9B, USP15, GPR33, DCAF16, GOLPH3, NOS1, WDR13, LRRC72, C1orf122, CCSER1, CTNS, RCBTB2, LRRTM3, HAPLN3, SHTN1, GLO1, HARBI1, CPA5, HSPD1, DOK2, NECTIN1, DSG3, REM1, PHLDB2, LRIT2, PREX2, NCOA7, TRIM27, MBOAT1, CC2D1A, KLHL40, CABLES1, RIF1, AGAP3, SUGCT, CFAP46, JMY, DCTN2, NSD3, CRHBP, DNAH11, SCARB1, CMPK1, NLRC4, ASB8, NUBPL, TIMP1, COL24A1, ELK3, SYT13, DHX40, KSR2, VEZT, PDE3B, YIPF4, UNC13C, ELMO1, CCDC18, FBXO25, GRIK4, TAF4B, ACTRT2, SLC45A1, UFL1, NPR2, SLC16A4, VAV3, RPAP1, FOXE1, PDCD1, PHAX, MAPKBP1, ADGRL3, SLC26A8, GLUL, IRX6, MAP2K1, SFMBT2, DOK6, RAB3IL1, NRK, MTF1, TMEM8B, RETN, PCDH15, RNF169, CRB2, SPOCK1, GFPT2, SIAH3, ARL14, RASA2, ZFYVE1, SLC4A1AP, H2BC26, RGN, CTIF, AVPI1, CAST, VPS37C, TEAD4, CREBRF, ACBD3, DAB1, LMAN1L, USH2A, ANGPT2, STIL, SH3KBP1, PHF12, MTMR2, BRI3BP, MMP27, ABTB2, STAT3, OTULINL, PIAS4, ATP2B3, OSR1, CSMD3, CIAO2B, CXCL12, FYRD1, TTC7B, DMRT3, RHOJ, ZFTA, GREB1L, CNTN4, SOX5, NEU2, BTBD6, DNAJC6, SUPT7L, ENOX1, ATOH8, PARG, COL22A1, MCCC1, ASCL3, IFT122, USP43, MCF2L2, SPARC, CEP290, CISD3, TBX15, BSND, FSHR, H3-4, ATP2B1, DBX1, THOC5, C1GALT1, CFAP276, ARHGAP12, PRPF38A, RARRES1, RIBC1, ODF2L, SMYD1, SBF2, UGDH, ATG5, ARHGAP20, LRRC7, HDAC2, SPTBN2, ARRB1, MYO6, RNF2, RFX6, SMC1A, PEBP4, SPG21, MND1, MRPS6, UST, HHATL, NR2F6, ST3GAL1, C11orf87, DOCK10, LARGE1, WLS, RBM3, NRXN1, TMC7, MALT1, KLHL15, RAPGEF2, SLC12A2, SPMIP2, FCER2, OR8B4, DNAI7, EPHA7, SUCO, VPS53, KCNMA1, POLK, ANXA11, CLRN1, ZBTB7A, MANEA, CDH16, PHF13, CACNA1A, TRPM3, VANGL1, FSTL1, WDFY4, LRRC4, RMDN1, CPQ, POM121L2, GALNT13, GAS7, TRIM69, GLCE, SLC39A8, ADD1, MINAR2, MEGF10, SLC25A46, TLE4, PRRC1, RHO, NOP14, NUP88, ARHGEF6, POLA1, GKN1, CD2BP2, CHRNB2, SP1, SNTG1, ETHE1, LYPD6, TDG, GLIS3, CYP39A1, MTCL1, PLEKHG1, TNFRSF19, ANKIB1, TRAF3IP2, ZBBX, STRIP2, HACL2, IRS4, FUBP1, DISC1, ALOX5, ANGPT1, TRIB3, PIP5K1B, PCSK5, GAS2, GLT8D2, INHBA, MED20, MNS1, KLHL8, MLLT6, NFATC2IP, PHYHIP, LAMA3, PDK1, NPY, EFCAB5, SLC49A4, FTO, CNMD, CHP1, MAGI3, CUBN, CCL11, AMACR, ANXA6, JARID2, KIF1B, ZNF397, GRIK2, ARHGEF37, LPP, TRPC4AP, HS3ST5, YPEL2, KCTD9, AKIRIN2, SNAPC5, SNX31, DRGX, DCAF15, ARL8B, SRGAP1, NUF2, FCHO2, SH2D4A, SNX25, SLC18A2, CACUL1, DLGAP1, CNTN5, FGF2, PALM3, SLC25A31, FREM2, TTC28, RASGRP1, COQ10B, UNC79, AGBL1, TTBK2, CDC40, BPIFB2, MAP2, RHBDD2, C8orf48, PLAC9, KIF5A, PRR32, LRRN3, LRIG3, ATP10B, LRRC49, KCNIP4, AK4, SAXO1, ARFIP2, CNTN6, AKR1A1, SPEF2, TTLL11, PCSK6, OR5A1, CNNM2, NTRK2, PIGS, ZMIZ2, DRAXIN, H1-8, GPHN, ZWILCH, GUCY2F, LAT, MYH7B, XRCC1, TMEM185B, TYRO3, ADAM28, STX1A, ITGA8, LRRC20, HPS5, PTH, PFKM, CES2, ALPK2, PHIP, GALNT6, NCAM2, STXBP5L, PSD3, TPK1, VAT1L, MMP14, LIAS, AFAP1L1, EDEM3, SPNS1, YRDC, ESCO1, POLR2C, PRIMPOL, SLC39A10, CXCL10, FLOT2, KPNA5, BRF1, PATJ, KLHL21, SLC45A2, IL27RA, TMPRSS12, TTK, RPAP2
Column: Data_Sheet_1.xlsx-Table_S9-Unnamed_1

Genes (905): WNT3A, OPTN, C1GALT1, GRK4, USP54, ZNF202, ASAP1, TMC7, PHTF1, PSMB7, TLE4, PHYHIP, NOX3, NEURL1, PTPRD, DTWD2, RGS6, PIGS, PDZD8, DISP3, COL27A1, SNAPC5, MRPS6, FUCA2, PREP, DIP2A, SPNS1, SUPT7L, TPH2, MBOAT1, NDUFB4, SPON1, COLEC12, BICD1, PCP2, ZDHHC17, DIAPH3, AGK, CA3, SPDYC, CALCRL, VAV3, NTRK1, IL27RA, PRICKLE3, RGS10, SUGCT, VNN1, SMC1A, TMEM132C, NPY, GNRH1, PEBP4, ALDOC, MMS22L, CD5, UBR5, ARL8B, PDS5B, ZWILCH, SUCO, GRIK2, CCDC18, RASAL2, PACSIN1, TBX15, SLC49A4, RNF130, MEGF11, FAM184B, TIMP1, SORCS2, SLC27A6, LIX1, MAP1S, PSMB3, PALM3, SP1, TAOK1, RMDN1, MYO6, SGK3, RGN, ZNF397, TGFB2, GREB1L, SETD7, SNAP25, FYB2, NUP42, PLAG1, ERI3, DOK4, WNK1, YTHDF1, SLC16A2, FABP1, PLEKHA7, HMCN1, DSCAM, AAK1, PAPPA2, LRRC49, MTRR, RETN, CPAMD8, PYGO1, CMYA5, SLX4IP, FOXE1, AHI1, SLC45A2, CLRN1, POU6F2, SLC18A2, SYP, CCDC148, WDR91, COG5, LRRC7, MAGI3, ASB8, EXOSC1, GAS2, ANKEF1, ZFTA, FAT3, NSFL1C, CACUL1, ROR1, PEX3, CDK14, IFT122, MSH4, MEIS2, SNX31, HTR4, RASA2, AGBL1, NSRP1, CD3E, LRRTM3, LGI1, GABRG2, ACBD3, ZW10, PLAC9, UNC13C, C1QB, HTRA3, CAMSAP2, SIAH3, GPR37, ADGRD1, HSPD1, NEK11, MAP3K7, ZC2HC1A, IL12B, PDS5A, MTUS2, YIPF4, AMACR, TRIM42, TGM5, UACA, LRGUK, JUP, KLHL3, ITGBL1, OSBPL3, NPR3, EFCAB11, LARGE1, MINAR2, UXT, FNIP1, SEPTIN6, NFATC2IP, CHRNB2, SMIM33, EMILIN2, KBTBD2, BCAR3, DPP10, GLCE, ATP6V0A1, ASCC3, CPLANE1, LPAR3, GOLPH3, DNAI7, INKA2, TTC23L, CLIC5, PET100, RTF1, SMYD1, SMYD4, GLT8D2, LOXL4, MRPS21, DNAH6, PHF13, FYN, CXCL10, FAXC, SUGT1, TRAF3IP2, ANXA6, SACK1C, PRMT5, PIP5K1B, ADAMTS5, EPHB1, NEFH, FAF1, EIF6, TBL1XR1, SLC50A1, THBS3, PDK1, AQP6, MAPK3, KDM6A, KPNA5, PIP5K1C, SLC25A38, HEATR1, ELK1, ENTHD1, GDA, KRT8, CDH12, CNNM2, SORCS1, RTN3, KLHL21, ARHGEF28, MANEA, ADAMTS20, NOAZFP, C13orf42, PPARGC1A, FBN2, DHX40, CLINT1, NTRK2, MNS1, MAP2K1, DDX10, RNF217, CACNA1I, TYRO3, RSU1, HDAC9, SULF2, SLC9A9, PENK, ADAM28, KCNH5, STK24, RASGEF1B, SIK2, CD3G, C11orf16, ASB2, AACS, EIF4EBP2, RNF41, SMAD5, ARHGEF37, KLHL29, CSRP2, KCNK10, CEP290, SPAG5, ADAM12, PDPR, DDAH1, RDX, PGLYRP3, LPIN2, STRAP, NTN4, MYH7B, BMP7, VPS16, EDEM3, PDE4D, PNPLA6, PITPNB, C11orf71, PCDH15, IMPA2, IPO4, BOP1, MYOF, GRID1, ERC2, ZDHHC16, MIGA2, GPR85, GADD45GIP1, MNAT1, CPT2, CNTN4, MTMR12, PATJ, NCKAP5L, CISD3, NCAPG, HEXA, THEM5, SLC34A2, DISC1, CSMD1, ULK1, PRUNE2, ACTRT2, PHLDB2, TMEM184C, OPN5, C1QTNF6, TMTC2, SYDE1, ABTB2, CACNA2D1, CDCP1, NAALADL2, CPA1, KHDRBS2, MAPKBP1, SLC12A2, BCKDHB, SLX9, CNIH3, SLC24A3, STMN3, SLC23A1, PRRC1, ITGAX, EPB41L3, H1-8, TUT4, DPF2, TTBK2, TRIB2, GRM3, FAM124A, ACTR3, PLEKHG1, WDR70, POLR2C, SRFBP1, NFIB, FCHO2, AOX1, C1orf54, ZC3H12C, LAT, BRF1, DDX24, ARL6IP6, DENND11, BNIP1, MTMR1, CDKAL1, SLC16A4, TOB2, YPEL2, NUP93, WDFY4, RELA, HGH1, ADAMTS12, IQCH, BSND, DAB1, NOTCH2, ARHGAP22, SLC5A9, KIF14, SPP1, ESCO1, BRWD1, H2BC26, NFIA, RNF169, SNX24, BLM, ANO2, ASCL3, DOCK10, THY1, FGF2, LPP, R3HDM1, HSD17B10, DOCK5, POC5, DPYS, NCAM2, TMEM61, VEZT, RFX6, COL22A1, NRG1, SYT1, SHTN1, NEK6, USE1, UTRN, EPS15L1, FRY, MAP2, INSRR, IDNK, CDK5RAP2, LNPEP, FRMD4A, TTLL11, UNC13A, H3-4, COBL, HPS5, GLIS1, SERPINF1, CSMD2, DCAF16, TPK1, RIBC1, NODAL, ARHGAP12, RALGAPA2, MKKS, NR2F6, INPP5F, HACL2, NCEH1, RNF2, SLC43A3, RNF144A, ARRB1, BPIFB6, ARK2N, SBNO1, OTUB2, RDH8, HECW1, ATP2C1, PCSK2, PRDM11, INPP4B, KLHL14, DNAAF4, CXCL12, PIGU, ALPK2, PRKG1, UST, VAC14, ZBTB48, NBEA, RAD51D, ELMO1, ATP6V0E1, ADAMTS17, PHF12, LRP10, VPS37C, POLQ, ANKRD6, SEMA3A, CFAP95, SMAD1, BTBD6, IL4R, MAGIX, RRM2B, DAAM1, NRXN3, TDG, STAT5A, LRRN3, RELN, PPP3CA, TRAM2, GAS7, KLF12, ADGRL3, GRPR, FSTL1, EHBP1, CPED1, SYT13, PFKM, HIPK3, WDFY2, ADCY8, CDK6, XAB2, SCLY, INHBA, DGKG, DPT, STXBP2, ST8SIA1, ITPR1, TTC7B, TNPO1, DCHS1, CDON, SLC26A8, ZNF608, PIWIL2, PTGER4, CLVS1, DRGX, CADPS2, KIF27, TGFBI, DNER, BACH2, C11orf65, DHRS13, SYN1, CIART, ORC1, CINP, IRS4, DTNA, NLK, KCTD9, TRMT11, PGLYRP4, RB1, EXD1, EFCAB5, ZBTB7A, AJAP1, ASPH, WNT9A, MALT1, PIWIL4, HAPLN3, SPTY2D1, POU2F3, CCDC191, PCSK5, STIL, FLOT2, GRHPR, GSAP, PRDM13, TRDMT1, MPDZ, ZNF827, TBX6, DPY19L4, MTFMT, MTCL1, POLA1, DOCK4, IRF9, MFGE8, VSNL1, SLC4A1AP, CPQ, RABEP1, ZUP1, ARHGAP29, COL24A1, LGALS3BP, FCER2, TRIM27, GTF2H1, CABLES1, PCNX3, RAD23A, LYZL4, CLPB, CALN1, DHRS12, CHP1, FTO, KSR2, HS3ST5, RIMS2, STXBP4, SIPA1, GLB1L3, CACNG2, PSIP1, CD47, CCDC180, NOP14, GRIK4, TEX11, PAH, ZBTB7C, SPATA16, TM9SF3, TRPV5, PSTPIP2, HDAC2, ERICH3, CPE, CFAP46, PADI2, ART3, HARBI1, ADAMTS19, RGL1, PTPRR, ODF2L, RNF141, AGXT, BPIFB2, KCNMA1, AGMO, CAST, FOLH1, PRR16, MITD1, UNC79, ALDH7A1, RPTOR, RCBTB2, MAP2K5, CSTPP1, AP1S3, PAIP2, PHAX, STING1, RHOJ, THOC5, GLB1L2, MED10, FLRT1, RBM10, TLE3, PTPRQ, OR13A1, OTUD7B, CDH16, CHRNB3, GFPT2, SHPRH, RHO, MMP16, C11orf87, FANK1, KRAS, AGAP3, CREBRF, MOB3B, TMEM117, SSH1, VAT1L, RNF144B, GDPD3, DLGAP1, ARHGEF6, SBF2, MND1, MTMR2, TRAP1, FRYL, PTH, TEX9, CTIF, STAT3, SYTL5, ANGPT2, TOP2B, UAP1, AGFG1, ZFYVE27, ADD2, CPA5, TMPRSS12, CMPK1, NIPAL4, COQ10B, FHIP1A, OSR1, FUBP1, EDDM13, RPAP2, SNX13, SPARC, FBXO34, ARHGAP20, CALR, GSDME, ADARB1, PPP4C, IRX6, BMP1, AKAP6, RIPK1, NET1, ADCY2, ANP32E, CTNNA3, DEUP1, SDCCAG8, PCGF2, STMN2, PIAS4, CD28, ANKMY2, RLN3, PTPRM, UQCC1, RNASEH2B, RBM6, DIP2C, SLC2A13, GALNT13, REM2, LRRC72, DOCK7, PARG, OCA2, TSPAN14, HOOK1, KLHL1, TRIM46, SKAP2, CHRDL2, GPAM, NR5A2, STXBP5L, YBX2, SRGAP1, ATG13, ATP10B, LRP4, NUP88, CGNL1, GFRA2, MMP14, CCDC192, PRMT9, REC8, DUSP5, R3HCC1L, PDP2, FNDC8, RAP1GDS1, SAMD12, SLC45A1, RBM19, RUNX1T1, AMHR2, ANXA11, AASS, SACK1B, MED12L, LCORL, LYRM7, SPG21, GKN1, ENOX1, RALB, AKIP1, HOMER1, CC2D1A, NUP210L, KIF6, NELL2, COL15A1, SLC2A4, UFL1, CDCA7L, TMEM185B, KLHL15, SEC23B, TBC1D7, SOX6, SSH2, ALOX5, PHACTR2, NECTIN1, SLC6A2, HDAC4, USHBP1, ZNF438, UPF1, SMIM26, CWC27, CNTN6, DGKB, ATOH8, BIRC7, SPOCK1, NOS1, CD3D, CLDN25, YPEL3, STXBP6, LRRC4, PHF5A, CPLX4, PAK5, RNF13, UBE2Q1, NUCB2, SND1, CRB2, ARHGEF10, MAPKAP1, PID1, AFAP1L1, NRIP1, RASGRP1, MYPN, RPAP1, MLLT6, ADAMTS16, SH3KBP1, MLKL, CNBD1, OCEL1, KCTD1, PRTG, GLIS3, CREB3L1, DNAJC6, AQP5, TRIM9, TGM7, SPEF2, UBL3, MMS19, PRPF38A, PLCB1, ZNF385B, KATNIP, NAV3, OFD1, GABBR2, RGMB, TRPC4AP, TMEM132D, TMC2, QPRT, OSTF1, GPN1, ITFG2, CLCN5, CCR9, GPHN, DOK6, DNASE1, TRAPPC5, PLCG2, SLC24A4, BICC1, GLO1, PODNL1, ZNF567, FANCM, MVB12A, NRIP2, PSD3, TEAD4, GOLIM4, PPP2R1B, ITGA8, UEVLD, TARS1, DLG2, AK5, NKX2-5, FYRD1, MEGF10, MZB1, ATP2B3, MAGI2, UBAC2, ATRN, OR2I1, MMP24, WWOX, PDE3B, TNS3, H2AC25, SPATA7, ELK3, RBM23, MAP3K20, AFG1L, UBE3D, GATAD2A, CNMD, CDH17, NCOA7, AKR1A1, CACNA1C, ADAM19, TMEM26, KRTCAP2
Column: Data_Sheet_1.xlsx-Table_S10-Unnamed_1

Paper: PMC8355708 (part 1 of 2)
